Paper: PMC11948978
Gene lists read by software from the paper's tables and supplementary files (Rummagene). Names were converted to human gene symbols, whatever the organism studied; row order is not kept.

Column: 12891_2025_Article_8439.nxml-Table_2-Symbol
Genes (7): CYP27B1, HR, PFKFB4, PHKG1, PHYKPL, PXMP2, XYLB
